Gene lists read by software from the paper's tables and supplementary files (Rummagene). Names were converted to human gene symbols, whatever the organism studied; row order is not kept.

Genes (15): BGLAP GNE MGAM PC LCT PRTN3 HYCC1 QPCT MB THPO NPC1 GC CRYGD CLC BCR
Column: fphar-13-979451.nxml--Cancer
Caption: are presented below, taking into account the different mechanisms of action of these substances (**Table 1**)  Effect of GAs on cellular targets in cancer cellsALLAMCLAMLBDBCCGCCMCCCLCCRCEAECGCHCCLACMGMBMNMBTMLNPCNMNSCLCOCPCCPC

Paper: PMC9767987
